Paper: PMC12187686 (part 4 of 4)
Source: Rummagene, which extracts columns of genes from supplementary tables. Genes are given as human symbols even where the study used another organism, and not in the table's order.

Column: Table3.xlsx-P10-Unnamed_6; Table3.xlsx-P10-Unnamed_15
Genes (116): AARS2, ADAMTS14, AKAP3, ALMS1, ALOX12B, ANKRD36C, ANKS1B, APC, ARF6, ARMH4, BAZ2B, C6orf118, CACNA1A, CCDC102B, CD248, CDC6, CELSR3, CEP295NL, CEP41, CFAP91, CNMD, CPEB2, CRTAM, CTNNA1, CXCR2, CYP4A11, DACH2, DENND4B, DIAPH2, DLAT, DMBT1, DMD, DNAAF5, DNAI4, DYNC1H1, EPHA1, FLT3, FOXD4L1, GIGYF1, GMPPA, GOLGA6L6, GORAB, GPR50, GYPB, HMCN1, HS6ST2, HTR4, IRF6, JADE3, KLHL34, LCE1D, LCE3D, LRP2, LRTM3, MACROD2, MMRN1, MUC16, MUSK, MYBPH, MYCBP2, MYO5C, MYOT, NAV1, NBPF15, NES, NHSL2, NKX1-1, NRXN1, NT5DC4, OAS2, OR2M7, OR4A5, OR4C5, OR6M1, PCDHGA7, PCSK1, PDZD2, PLEKHA4, PNRC2, POLR2A, PPL, PPP1R3F, PRG4, PRKCQ, PTPN9, RAD54L2, RADIL, RNF43, SCN4A, SEC61A1, SLC11A1, SLC15A4, SMC2, SNED1, SNIP1, SPEG, SPTBN4, SRRM3, SUSD5, TCF4, TCHH, TMEM273, TP53, TRIM71, UGT2B11, UNC93A, URI1, VAMP7, WDR87, ZBTB39, ZFTRAF1, ZNF182, ZNF462, ZNF729, ZNF835, ZNF98

Column: Table3.xlsx-P11-Unnamed_6; Table3.xlsx-P11-Unnamed_15
Genes (89): ACOT11, ACTN1, ADGB, AGO3, ANK1, ATP1A2, AXIN1, C16orf96, CACNA1B, CAMK1D, CASQ2, CHTF8, CNTN6, COL15A1, COL20A1, CTNNB1, CYP11B2, DARS1, DIDO1, EDA, ELMOD3, FAM124A, FLNB, FOXD4L4, GCGR, GFPT2, GLYR1, GOLGA6D, GRHL2, HCN4, HEATR5A, HSPBP1, IGF2BP1, IL17REL, KCNQ3, KSR2, LRRC36, MAP3K1, MAP3K20, MEGF8, METTL14, MICAL3, MMP2, MUC1, MUC16, MYCN, NAV3, NCAM2, NOC4L, NPY5R, NRP2, OLFM4, OLFML2B, PAPPA, PATJ, PCBP1, PCDH15, PDE1C, PHF2, PIK3C2G, PRAMEF1, PRAMEF12, PRRT3, ROR2, RSPO3, RTF1, RXRA, SAFB, SCN10A, SLA, SOAT2, SOWAHC, SPARC, SPATA6L, STRN, SYNE1, SYTL5, TMEM151A, TP53, TRIM72, VCAN, VTN, WASF1, ZNF365, ZNF385D, ZNF540, ZNF541, ZNF773, ZNF99

Column: Table4.xlsx-all54_oncodrive-Unnamed_1
Genes (13): APC, ARID1A, DMD, DNAH6, FAT4, HRNR, KRAS, LRP2, MUC16, NEB, RNF43, TP53, TTN

Column: Table6.xlsx-Sheet1-Supplementary_Data_6_The_significantly_different_genes_of_OM_between_NMF_cos1_and_NMF_cos2
Genes (13): ADAMTS18, APC, BAZ2B, DNAH6, HMCN2, LRP1B, MKI67, NEB, RNF43, SPEG, TP53, TTN, USP7

Column: Table7.xlsx-P4-genes
Genes (30): ADARB1, ADCY3, ANO5, APC, ARHGEF12, ARID1A, BSN, CDH11, CFDP1, CTSA, GJD3, GPR27, MAPK8IP1, MRPL16, NLRP13, NMT1, OR1D2, OR1E2, OR2A1, OR2A25, P2RY11, PGAP2, PLXNA2, SMARCA4, STK11, TNNT1, TP53, TREM1, ZNF160, ZSCAN4

Column: Table7.xlsx-P5-genes; Table7.xlsx-P6-genes
Genes (27): ADARB1, ADCY3, ANO5, APC, ARHGEF12, ARID1A, BSN, CDH11, CTSA, GJD3, GPR27, MAPK8IP1, MRPL16, NLRP13, NMT1, OR1D2, OR1E2, OR2A1, OR2A25, P2RY11, PGAP2, PLXNA2, SMARCA4, TP53, TREM1, ZNF160, ZSCAN4

Column: Table7.xlsx-P9-genes
Genes (117): ACVR2A, ADAM10, ADAM33, ADAMTS6, AGAP1, AGAP3, AMOTL1, ANXA11, APAF1, ATP2C1, ATP7B, C5orf47, CAVIN1, CD101, CD4, CEP89, CFAP61, CFHR4, CHD1, CHMP4C, COL6A5, CSMD1, CTSS, DENND3, DNAH5, DNAH6, EIF4G1, ELMOD1, ELOA, ENPP2, EPHA1, EVC2, EXD2, FAAH, FAT3, FER, GABRA5, GOSR1, GPRASP2, GRIA1, GTF3C1, HDLBP, HHLA1, HMCN2, IGSF10, IKZF3, KCNB2, KCNQ5, KRT6A, LANCL1, LRP8, MAP2, MAP3K10, MAP7D3, MBOAT1, MDGA2, MLF1, MPP4, MYO3B, NBAS, NBEA, NISCH, NLGN4X, NLRP9, NOP56, NOS1, OR1A1, ORMDL1, P2RY12, PARP2, PCDHA2, PDE4A, PDK4, PHIP, PLEKHA1, PLXNA3, PPFIBP2, PPM1J, PPP1R3A, PPP2R2A, PRKCI, PTPRQ, PXDN, RNF43, RPS12, SACK1E, SAGE1, SEC24D, SEC63, SFI1, SKIC3, SOCS5, SPATA31D1, ST7L, SV2A, TAF5L, TARS3, TBC1D23, TDRD1, TENM2, TMC1, TMCC1, TMEM132C, TNPO3, TOP1MT, TRAF3IP3, TRDN, TRIM42, TRIM77, TRMT1, TTN, TUBG1, USP32, VPS35, VPS8, WWOX, XIRP2
